Gene lists read by software from the paper's tables and supplementary files (Rummagene). Names were converted to human gene symbols, whatever the organism studied; row order is not kept.

Genes (2198): AAR2, AASDH, AASS, AATF, ABCA5, ABCB8, ABCD3, ABCE1, ABCF3, ABHD13, ABHD3, ABI2, ABITRAM, ABL1, ABRAXAS2, ABT1, ACAA1, ACADSB, ACAP3, ACBD6, ACCS, ACTA2, ACTR3B, ACTR5, ACTR8, ADAM22, ADAT2, ADCY9, ADGRE3, ADGRL1, ADK, ADO, ADORA2B, ADPGK, ADPRM, ADPRS, ADRB2, ADRM1, ADSS2, AFF1, AGAP1, AGGF1, AGK, AGL, AGO2, AGTPBP1, AHCY, AHI1, AHR, AK9, AKAP13, AKAP19, AKIRIN2, AKR1E2, ALAD, ALDH1L2, ALDH6A1, ALDH9A1, ALG12, ALG13, ALKBH3, ALKBH5, ALS2, AMBRA1, AMFR, AMMECR1L, AMOTL1, AMZ2, ANAPC10, ANGEL1, ANGEL2, ANGPT1, ANHX, ANKFY1, ANKRA2, ANKRD10, ANKRD11, ANKRD36, ANKRD36B, ANKRD37, ANKRD40, ANKRD46, ANKS6, ANKZF1, ANLN, ANXA3, ANXA8L1, AP1S2, AP3B1, AP3B2, AP3M1, AP3S2, AP4B1, AP5Z1, APBB2, APEX2, APIP, APMAP, APOBEC3D, APOH, APOL1, APOL5, APOLD1, APP, APPBP2, ARAP3, ARCN1, ARF6, ARFGAP2, ARHGAP11B, ARHGAP12, ARHGAP22, ARHGAP29, ARHGAP32, ARHGEF3, ARHGEF35, ARHGEF5, ARID1A, ARIH1, ARK2N, ARL14EP, ARL15, ARL2, ARNT, ARPC1A, ARPIN-AP3S2, ASAP2, ASAP3, ASB3, ASB5, ASF1B, ASH1L, ASPH, ASTN2, ATAD2, ATAD3A, ATF2, ATF3, ATG10, ATG14, ATG16L1, ATG5, ATG9A, ATL1, ATM, ATOH7, ATP10D, ATP1A1, ATP1B3, ATP5F1B, ATP5F1E, ATP5MC3, ATP6V1G1, ATRIP, ATXN1, ATXN2, ATXN2L, ATXN7L2, AUNIP, AVL9, AZI2, B3GAT2, B3GLCT, B4GALT4, B4GALT7, BACH1, BAG2, BAG3, BAZ1A, BBS1, BBS10, BCAT2, BCL2L11, BCL6, BCL9L, BCLAF3, BCOR, BEND6, BEND7, BHLHE40, BICC1, BICD1, BICDL1, BIRC2, BLOC1S5, BLOC1S6, BLZF1, BMERB1, BMPR1A, BMS1, BNIP1, BNIP3, BNIP3L, BOD1L1, BOLA3, BPGM, BPI, BRCA2, BRD3, BRIP1, BRIX1, BRMS1L, BRWD1, BTAF1, BTBD10, BTG1, BTN2A1, BTN3A1, BUB3, BZW1, C10orf88, C11orf68, C11orf71, C1GALT1, C1orf52, C1orf53, C1orf74, C2CD2L, C2orf68, C3orf52, C3orf80, C4orf46, C6orf120, C6orf62, C7orf25, C9orf40, C9orf72, C9orf78, CA5A, CABLES2, CACYBP, CALM1, CALM2, CALM3, CAMK2G, CAMKK2, CAPN11, CAPN7, CARD8, CARMIL3, CASKIN2, CATSPERE, CAVIN2, CBLL1, CBLN3, CBX3, CC2D2B, CCDC107, CCDC122, CCDC126, CCDC138, CCDC148, CCDC15, CCDC174, CCDC200, CCDC25, CCDC34, CCDC59, CCDC71L, CCDC85B, CCDC88A, CCDC90B, CCDC97, CCN1, CCNC, CCND3, CCNE2, CCNF, CCNG2, CCNI, CCNJ, CCNL1, CCPG1, CCT3, CCT6B, CCZ1, CCZ1B, CD44, CD55, CDC14B, CDC27, CDC42SE2, CDC5L, CDC7, CDC73, CDCA4, CDCA5, CDCA7, CDCA7L, CDK17, CDK2, CDK5RAP1, CDK5RAP2, CDK6, CDK8, CDK9, CDKL5, CDON, CELSR2, CEMIP2, CENATAC, CENPB, CENPK, CENPS-CORT, CENPU, CEP135, CEP20, CEP250, CEP43, CEP68, CEP95, CERT1, CETN3, CFAP210, CFAP300, CFAP57, CFAP68, CFAP69, CFL1, CGGBP1, CGRRF1, CHCHD3, CHD1L, CHD2, CHD4, CHKA, CHN1, CHRAC1, CHST10, CHSY1, CHURC1, CHURC1-FNTB, CIP2A, CITED2, CIZ1, CKAP2L, CLASRP, CLCC1, CLCN4, CLDN12, CLDND1, CLK1, CLN5, CLTC, CMBL, CMC1, CMTR1, CMTR2, CNEP1R1, CNIH1, COBLL1, COG2, COG3, COG5, COMMD2, COMMD3, COMMD3-BMI1, COP1, COPA, COPE, COPG2, COPS2, COQ2, CORO1C, CORO2B, COX20, COX7A1, COX7A2L, CPEB4, CPNE1, CPSF1, CRADD, CRB1, CRBN, CREB3L2, CREBZF, CREG2, CRELD2, CREM, CRTAM, CRX, CRYBG3, CRYZ, CSF2, CSGALNACT2, CSKMT, CSNK2A1, CSRNP2, CTAGE9, CTBS, CTNNB1, CTPS1, CTSA, CTSC, CTSL, CTSZ, CUL4A, CUL4B, CUL5, CWC27, CWF19L1, CXCL2, CXXC5, CYB5D2, CYBC1, CYBRD1, CYCS, CYP1B1, CYP20A1, CZIB, DAB2, DAD1, DAG1, DALRD3, DAP3, DBR1, DCAF10, DCAF13, DCAF16, DCAF6, DCBLD2, DCLRE1B, DCP1A, DCPH1, DCPS, DCUN1D5, DDA1, DDAH1, DDB1, DDX1, DDX19A, DDX19B, DDX20, DDX3X, DDX41, DDX47, DDX49, DDX5, DDX50, DDX55, DECR2, DEK, DENND2C, DENND4C, DENND6A, DENR, DEPDC1B, DERA, DGAT1, DGAT2, DGCR6, DGKH, DHFR2, DHPS, DHRS7, DHX35, DHX40, DHX57, DIDO1, DIMT1, DIPK1A, DIPK2A, DIS3L2, DKK1, DLC1, DLG1, DLGAP5, DLST, DLX4, DMAP1, DMKN, DMRTC2, DMTF1, DNAAF11, DNAAF2, DNAH14, DNAI2, DNAI4, DNAJC12, DNAJC19, DNAJC25, DNAJC25-GNG10, DNAJC5, DNMT3B, DOCK11, DORIP1, DOT1L, DPEP3, DPM1, DPP6, DPY19L3, DPY19L4, DPYD, DPYSL2, DR1, DRAM1, DRAP1, DRC12, DRC8, DRG2, DTD2, DTWD1, DTWD2, DTX4, DUS4L, DUSP1, DUSP22, DUX4, DYNC1I2, DYNC2H1, DYNLL2, DYNLT2, DZIP1L, DZIP3, E2F6, E2F7, E2F8, E4F1, EBAG9, EBNA1BP2, ECD, ECPAS, EED, EEF1A1, EEF1E1, EEFSEC, EEIG2, EFCAB11, EFCAB13, EFCAB5, EFNB2, EFR3A, EHD1, EIF1AX, EIF2D, EIF2S2, EIF3C, EIF3CL, EIF3D, EIF3F, EIF4A2, EIF4A3, EIF4E2, EIF4G1, EIF5, ELK4, ELP1, ELP2, EMC2, EME1, EML2, EML3, EML5, EMSY, ENAH, ENC1, ENDOV, ENHO, ENKUR, ENOPH1, ENOSF1, ENTPD4, EOGT, EP300, EPB41, EPG5, EPM2AIP1, ERAL1, ERAP1, ERC1, ERCC3, ERCC6L2, ERI1, ERLEC1, ERMARD, ERO1A, ESF1, ETFDH, ETS1, ETV2, EXO1, EXOC2, EXOG, EXOSC3, EXOSC4, EXOSC6, EZH2, F3, F8, F8A1, F8A2, F8A3, FAABTP, FADS1, FAF1, FAH, FAHD2A, FAHD2B, FAM111A, FAM133B, FAM149B1, FAM156A, FAM156B, FAM162A, FAM177A1, FAM20B, FAM216A, FAM217B, FAM227B, FAM229B, FAM234A, FAM234B, FAM3C, FAM53C, FAM86B1, FAM8A1, FANCB, FANCG, FANK1, FAS, FASN, FASTKD5, FAT1, FBXL12, FBXL17, FBXO11, FBXO32, FBXO34, FBXO4, FBXW11, FBXW2, FBXW7, FBXW8, FDXACB1, FDXR, FEM1B, FEM1C, FER, FERMT1, FFAR4, FGD6, FGF9, FGFBP3, FGFR4, FHL2, FIG4, FIGN, FILIP1L, FIRRM, FKBP14, FKBP3, FKBP5, FNTB, FOCAD, FOXD4, FOXJ3, FOXK2, FOXQ1, FOXRED1, FPGS, FRA10AC1, FRG1, FRMD6, FRS3, FRYL, FTL, FUBP3, FUT4, FUT8, FXN, FYB1, FYRD1, FZD1, FZD3, FZD4, FZD6, G3BP2, G6PD, GABRR1, GALK2, GALNT11, GALNT7, GAN, GART, GAS2L3, GAS6, GAS7, GATAD1, GATAD2B, GBA1, GBE1, GBF1, GCC2, GCLM, GCNT1, GDA, GDAP2, GDF9, GDPD2, GEMIN7, GEMIN8, GET1, GET4, GFM1, GFM2, GGA3, GGACT, GIT1, GJB7, GLI4, GLRX2, GLRX5, GMCL2, GNAI3, GNAS, GNB4, GOLGA1, GOLGA4, GOLGA5, GOLIM4, GOLT1B, GORAB, GORASP2, GOSR2, GPAM, GPC1, GPHRB, GPN3, GPR135, GPR176, GPR39, GPX4, GRAMD1C, GRAMD2B, GREB1L, GRHL1, GRIPAP1, GRK3, GRSF1, GSTA4, GSTO2, GTF2A1, GTF2B, GTF2H1, GTF2H2, GTF2H2C, GTF2H2C_2, GTF2IRD2, GTF2IRD2B, GTF3C3, GTF3C6, GTPBP10, GUF1, GXYLT1, GYG1, H1-2, H1-4, H2AB1, H2AB2, H2AB3, H2AC11, H2AC15, H2AC18, H2AC19, H2AC4, H2AJ, H2AX, H2AZ2, H2BC11, H2BC15, H2BC18, H2BC3, H2BC5, H3-3A, H3-3B, H3C1, H3C13, H3C14, H3C15, H3C2, H3C3, H4C1, H4C11, H4C12, H4C14, H4C15, H4C16, H4C2, H4C3, H4C8, HACD2, HADH, HAL, HAP1, HAS2, HCCS, HCFC1R1, HCFC2, HDAC7, HDGFL2, HECA, HECTD2, HELQ, HERC2, HERC3, HES1, HEXA, HEXB, HEXD, HEXIM1, HEY2, HIC2, HIF1A, HIF1AN, HINT1, HINT3, HLA-DMA, HLCS, HMGB2, HMGCS1, HMGN4, HMGXB3, HMGXB4, HNRNPA0, HNRNPA2B1, HNRNPA3, HNRNPAB, HNRNPDL, HNRNPH1, HNRNPH3, HNRNPK, HNRNPU, HPRT1, HPS3, HPS5, HRH1, HS3ST1, HSD17B11, HSD17B12, HSP90AA1, HSPA4L, HSPA6, HTATSF1, HTR1D, HTT, HUS1, IBA57, IDE, IDH2, IDH3B, IDS, IER5, IFNAR1, IFT122, IFT56, IFT57, IFT70A, IFT80, IGF1R, IGF2R, IKBKG, IKZF2, IKZF5, IL12A, IL18, IL1RAP, IL20, IL31RA, IMMP2L, IMMT, INIP, INKA2, INO80C, INPP1, INPP5A, INSIG1, INTS10, INTS15, INTS5, IP6K2, IPO11, IPO13, IPO4, IPO8, IQCF1, IQGAP1, IQGAP3, IREB2, ISOC1, ITGA10, ITGB1, ITGB2, ITPKB, ITPR1, IWS1, JADE3, JAG1, JARID2, JMJD1C, JOSD1, JPT1, JUNB, KANK1, KANSL1, KANSL3, KAT6A, KBTBD6, KCNE2, KCNH1, KCNMB4, KCNQ5, KCTD11, KCTD12, KCTD18, KCTD3, KCTD7, KDELR2, KDM2A, KDM3A, KDM4A, KDM7A, KHNYN, KHSRP, KIAA0319L, KIAA0586, KIAA0825, KIAA1328, KIAA1586, KIF18A, KIF20B, KIF23, KIF27, KIFAP3, KIFBP, KITLG, KLF10, KLF2, KLF6, KLF7, KLHDC10, KLHDC2, KLHDC3, KLHL12, KLHL27, KLHL7, KLK15, KLLN, KMT2C, KMT2E, KNTC1, KPNA4, KPNB1, KPTN, KRABD3, KRR1, KRT24, KTN1, KXD1, LACC1, LANCL2, LAP3, LARS2, LBR, LCMT2, LCORL, LDAH, LDHA, LEKR1, LENG8, LEO1, LEPROTL1, LETMD1, LGALS8, LHFPL7, LIG4, LIMCH1, LIMS1, LIN52, LIN7C, LIPT2, LMBRD2, LMNA, LNX1, LPXN, LRIF1, LRIG1, LRP12, LRP6, LRP8, LRPPRC, LRR1, LRRC26, LRRC39, LRRC59, LRRC8C, LRRTM3, LSM3, LSM5, LSM6, LTA4H, LTBR, LTO1, LUC7L2, LUC7L3, LYRM9, LYSET, LYSMD1, MACF1, MAGI1, MALSU1, MAML2, MAN2C1, MAP10, MAP2K5, MAP3K12, MAP3K3, MAP3K5, MAP3K8, MAP4K5, MAPDA, MAPK1, MAPK14, MAPK1IP1L, MAPK3, MAPK8IP3, MAPRE2, MARCHF3, MARCHF4, MARCHF8, MARS2, MASTL, MAT2A, MATCAP2, MBD4, MBTPS1, MBTPS2, MCM10, MCM9, MCMBP, MCRS1, MCUB, MCUR1, MDH1, MDM2, MEA1, MECOM, MED14, MED19, MED21, MED22, MED23, MED27, MERTK, METAP1D, METTL15, METTL18, METTL22, METTL25, METTL4, MEX3A, MEX3B, MFSD11, MFSD12, MFSD6, MGAT2, MGAT4A, MGAT4C, MGST1, MICU2, MIER1, MIER3, MINDY4, MIPEP, MITD1, MITF, MIX23, MKKS, MKRN2, MKS1, MLF1, MLH1, MLH3, MMAA, MMADHC, MMP15, MOAP1, MOB4, MOCS3, MORF4L1, MORF4L2, MORN2, MOSPD2, MOV10, MPC2, MPV17L, MPV17L2, MRPL13, MRPL17, MRPL27, MRPL3, MRPL30, MRPL42, MRPL46, MRPS11, MRPS16, MRPS18A, MRPS18C, MRPS23, MRPS27, MRPS31, MRPS5, MRPS7, MSANTD2, MSANTD3, MSANTD4, MSH6, MSL3, MSLN, MSRB3, MTARC2, MTBP, MTCH1, MTERF3, MTERF4, MTF2, MTFR1, MTG1, MTHFD2L, MTMR12, MTMR2, MTRF1L, MTX2, MUC1, MX1, MXD1, MXD4, MYBL1, MYBPHL, MYCBP2, MYD88, MYL12A, MYL12B, MYLIP, MYO15B, MYO3A, MYO9A, NAB1, NABP1, NACA2, NADK2, NAGK, NAP1L1, NAPEPLD, NAPG, NARS2, NAT10, NAV2, NBAS, NBN, NCAPG, NCAPH, NCBP1, NCBP3, NCDN, NCKAP1, NCOA2, NCOA3, NCOA4, NCOA5, NCOA6, NCSTN, NDC80, NDEL1, NDFIP1, NDUFA12, NDUFA5, NDUFA7, NDUFAF3, NDUFAF4, NDUFAF5, NDUFAF6, NDUFB4, NDUFB6, NDUFB7, NDUFV2, NEDD1, NEDD4, NEGR1, NEK2, NEK7, NEMP2, NET1, NEURL1B, NEURL2, NFAT5, NFE2L2, NFKB1, NFKB2, NFKBIA, NFKBIZ, NFX1, NFYA, NGLY1, NHERF1, NHLRC1, NIN, NIPBL, NIPSNAP3B, NKX3-1, NLRP1, NLRP7, NME1, NME1-NME2, NME7, NMI, NMT1, NOA1, NOD1, NOL11, NOLC1, NOP56, NOS1AP, NOTCH2, NPAS4, NPAT, NPL, NPM1, NPRL3, NQO2, NR2C2, NR3C1, NRDC, NRF1, NRG1, NRP1, NSA2, NSL1, NSUN3, NSUN5, NT5C2, NTPCR, NUCB2, NUCKS1, NUDCD3, NUDT15, NUDT3, NUDT4, NUDT4B, NUDT8, NUP153, NUP205, NUP214, NUP42, NUP54, NUP98, NUS1, NXF1, OARD1, OASL, OAT, OGFOD3, OGFRL1, OGT, OLA1, OPA1, OR11H2, OR2AE1, OR3A2, OR56A3, ORC5, ORMDL1, OSBPL10, OSBPL3, OSBPL6, OSBPL8, OSMR, OSTC, OTOP3, OTUD1, OTULIN, OXR1, P2RY8, P3H2, P4HA1, PABIR1, PABIR3, PABPC1, PACRGL, PACSIN1, PAFAH1B2, PAFAH2, PAG1, PAIP1, PALM2AKAP2, PALS1, PARD3B, PARD6B, PARG, PARP1, PARP12, PARP2, PARP9, PARVA, PAWR, PAXBP1, PBLD, PBX3, PCCA, PCF11, PCID2, PCIF1, PCLO, PCNA, PCNX4, PCOLCE2, PCTP, PCYT1A, PDCD6IP, PDE2A, PDE4D, PDE4DIP, PDE6D, PDE7B, PDE8A, PDGFA, PDHB, PDHX, PDIK1L, PDK1, PDK3, PDK4, PDP1, PDS5A, PDS5B, PDXDC1, PDXP, PERP, PET117, PEX11A, PEX26, PEX3, PEX39, PFDN1, PFDN4, PGAP2, PGBD1, PGBD2, PGGT1B, PGP, PGRMC2, PHF1, PHF3, PHKA1, PHLDA1, PHOSPHO2, PHOSPHO2-KLHL23, PHPT1, PHTF1, PIGA, PIGC, PIGP, PIGT, PIGU, PIK3C3, PIK3R1, PIK3R3, PIM3, PIP4K2A, PIP4K2C, PIP4P2, PKIG, PKMYT1, PKP4, PLA2R1, PLAGL2, PLCL2, PLEKHA1, PLEKHA8, PLEKHF2, PLEKHH2, PLEKHJ1, PLEKHM3, PLK2, PLOD2, PLPP5, PLS1, PLXNA2, PMEL, PMS1, PNKD, PNMA2, PNRC2, POC1A, POC5, POFUT1, POFUT4, POGK, POGZ, POLDIP2, POLDIP3, POLE4, POLK, POLR1A, POLR1C, POLR2A, POLR2B, POLR2C, POLR2J3, POLR2K, POLR3B, POLR3C, PON2, POP7, POR, PORCN, PPCS, PPIA, PPIF, PPIL1, PPIL2, PPIL4, PPIL6, PPM1A, PPP1CA, PPP1CB, PPP1R12A, PPP1R36, PPP1R3B, PPP1R3D, PPP1R3E, PPP2CB, PPP2R3A, PPP2R5A, PPP2R5C, PPP3CB, PPP6R1, PPP6R3, PPWD1, PRDM2, PRDM4, PRDM8, PRDX1, PRICKLE4, PRKAB2, PRKACA, PRKACB, PRKAG2, PRNP, PROM1, PRP4K, PRPSAP2, PRRT3, PSD3, PSMA1, PSMA4, PSMA7, PSMB1, PSMD12, PSMD13, PSMD2, PSMD3, PSMD4, PSMD6, PSMD7, PSMD8, PSME1, PSMG1, PTAR1, PTBP3, PTCD2, PTCD3, PTDSS1, PTEN, PTK6, PTPN11, PTPN18, PTPN21, PTPN4, PTPRM, PTX3, PURA, PURG, PUSL1, PVRIG, PXK, PYGB, PYGL, QKI, RAB18, RAB22A, RAB28, RAB2A, RAB33B, RAB39A, RAB39B, RAB3IP, RAB40C, RAB6A, RABEP1, RABGAP1L, RABIF, RAD1, RAD18, RAD23A, RAD9B, RAE1, RAI1, RALBP1, RALGPS2, RANBP9, RAPGEF6, RARS1, RASSF10, RBBP5, RBBP8, RBBP9, RBL1, RBM12, RBM12B, RBM17, RBM27, RBM39, RBM6, RBM7, RCAN3, RCOR1, RCOR2, RCOR3, RDH11, RDX, RECQL, RECQL5, REEP3, REEP5, RESF1, REV1, REXO4, RFC1, RFC4, RFC5, RFESD, RFX3, RGPD2, RGS2, RHEB, RHOB, RHOBTB1, RHOT2, RHOU, RICTOR, RILP, RIMBP3, RIMBP3B, RIMBP3C, RIMOC1, RIN1, RIN2, RINT1, RIPK2, RIPOR3, RLF, RLIM, RMI1, RMND1, RMND5A, RNASEH2B, RND3, RNF103-CHMP3, RNF111, RNF114, RNF115, RNF14, RNF141, RNF145, RNF19A, RNF32, RNF34, RNF38, RNF4, RNF8, RO60, ROCK2, ROM1, ROPN1L, RP2, RPL10A, RPL13, RPL13A, RPL18, RPL26L1, RPL29, RPL31, RPL32, RPL35, RPL36AL, RPL37, RPL37A, RPL4, RPL41, RPL5, RPL7A, RPS17, RPS23, RPS24, RPS28, RPS29, RPS3, RPS6, RPS9, RRAS2, RRM1, RRM2B, RRP15, RRS1, RS1, RSBN1, RSPH3, RSRC2, RTF2, RTRAF, RUFY3, RWDD4, SAA2, SAA2-SAA4, SACK1D, SAMD8, SAMSN1, SAP30BP, SAT1, SAV1, SAYSD1, SCAMP1, SCAMP3, SCAND1, SCCPDH, SCFD1, SCNM1, SCO1, SDHC, SEC13, SEC31A, SEC61A2, SEC61G, SECISBP2, SECISBP2L, SEMA3C, SENP6, SENP8, SEPSECS, SEPTIN10, SERPINB1, SERPINB9, SERTAD2, SETD4, SETD5, SETMAR, SF1, SF3A2, SF3B1, SF3B2, SF3B6, SFI1, SFMBT1, SFXN1, SFXN4, SGF29, SGK1, SGO2, SGPL1, SGSM2, SH2B1, SH3RF1, SH3RF2, SHOC1, SHPRH, SHQ1, SHTN1, SIAH1, SIK2, SIRT1, SIX1, SKIC8, SKP1, SKP2, SLBP, SLC11A1, SLC16A13, SLC19A2, SLC20A1, SLC22A5, SLC25A12, SLC25A14, SLC25A24, SLC25A3, SLC25A32, SLC25A35, SLC25A4, SLC25A5, SLC26A6, SLC27A2, SLC27A4, SLC27A5, SLC2A8, SLC30A1, SLC30A6, SLC35B2, SLC35C1, SLC35G1, SLC35G2, SLC36A4, SLC38A1, SLC38A6, SLC39A10, SLC39A6, SLC44A1, SLC50A1, SLC9C1, SLF1, SLF2, SLTM, SLU7, SLX4IP, SLX9, SMAD1, SMAD5, SMAP1, SMARCD2, SMC2, SMC4, SMCHD1, SMIM11, SMIM13, SMN1, SMOX, SMPD1, SMPD2, SMPDL3B, SMS, SNRPB2, SNX11, SNX13, SNX19, SNX24, SOCS1, SOCS4, SOD1, SON, SOWAHC, SP2, SP3, SP5, SPAG1, SPATA13, SPATA18, SPATC1L, SPATS2, SPECC1, SPEN, SPHK2, SPIC, SPICE1, SPIDR, SPIN1, SPSB1, SPTY2D1, SQLE, SREBF2, SREK1IP1, SRI, SRL, SRP19, SRP68, SRPRA, SRPRB, SRSF2, SRSF3, SRSF5, SRSF6, SRSF8, SS18L1, SSB, SSBP1, SSBP2, SSBP3, SSH2, SSRP1, SSX2IP, STAC, STAMBPL1, STARD4, STARD7, STAT1, STAU1, STC1, STEAP1, STEAP2, STK32C, STK38L, STK4, STMP1, STRADB, STRBP, STT3B, STX16, STX18, STX7, STXBP1, STXBP3, SUCLG2, SUCO, SUDS3, SULT1A1, SUPT4H1, SUPV3L1, SUZ12, SVIL, SYAP1, SYBU, SYDE2, SYNE2, SYPL1, SYT1, SYT15, SYT17, TACC1, TACO1, TAF12, TAF1B, TAF2, TAF4, TAF5, TAF8, TALDO1, TANC1, TANK, TARBP1, TARBP2, TARS1, TAS2R4, TATDN3, TAX1BP1, TBC1D13, TBC1D14, TBC1D19, TBC1D23, TBC1D5, TBCA, TBCCD1, TBCD, TBL1X, TBP, TBR1, TCF12, TCP10L, TDP1, TDRD1, TDRD7, TDRKH, TDRP, TENT5A, TES, TFAM, TFIP11, TFPI2, TGFBI, TGIF1, TGS1, THAP1, THBD, THBS1, THEM4, THEM6, THOC1, THOC2, THOC6, THRB, THUMPD3, TIGD1, TIGD6, TIMM44, TIMM9, TIPARP, TIPRL, TKFC, TLNRD1, TM2D1, TM2D3, TM7SF3, TMC5, TMEM101, TMEM131, TMEM170B, TMEM183A, TMEM185B, TMEM201, TMEM216, TMEM222, TMEM242, TMEM260, TMEM263, TMEM267, TMEM37, TMEM39A, TMEM41A, TMEM50A, TMEM62, TMEM65, TMEM68, TMIGD1, TMSB4X, TMX2, TMX4, TNFAIP8, TNFRSF11B, TNFRSF21, TNFRSF8, TNPO1, TOB1, TOLLIP, TOMM6, TOP6BL, TOR1AIP1, TP53BP2, TP53TG3, TP53TG3B, TP53TG3C, TPD52, TPGS2, TPM1, TPRKB, TPT1, TRA2A, TRA2B, TRAF6, TRAK2, TRAPPC11, TRAPPC9, TRDMT1, TRIB1, TRIM32, TRIM33, TRIM47, TRIM6, TRIM6-TRIM34, TRIML2, TRIR, TRMO, TRMT5, TRPC4AP, TSACC, TSC22D1, TSC22D2, TSEN15, TSEN54, TSLIG2, TSLIG3B, TSPAN31, TSPAN5, TSPYL2, TSR1, TSTD2, TTC19, TTC21B, TTC3, TTC32, TTC8, TTC9, TUBA8, TUBB2A, TUBB4B, TUBE1, TUBGCP3, TUBGCP6, TUT7, TVP23B, TVP23C-CDRT4, TWSG1, TYMS, TYW3, TYW5, UAP1, UBA6, UBAC2, UBAP2, UBB, UBE2A, UBE2C, UBE2D1, UBE2D3, UBE2E3, UBE2F, UBE2L3, UBE2R2, UBE2S, UBE2V1, UBE3C, UBE4A, UBOX5, UBR2, UBXN6, UCHL3, UCHL5, UCKL1, UGCG, UGP2, UIMC1, UNC119B, UNC13B, UPF3A, UQCC2, UQCRFS1, UQCRQ, USP12, USP20, USP30, USP32, USP39, USP40, USP49, USPL1, UTP15, UTP20, UTP23, UTP25, VAMP4, VAPB, VCPKMT, VDAC2, VEZF1, VEZT, VIRMA, VKORC1, VMA12, VN1R5, VPS13D, VPS29, VPS4A, VPS72, VPS8, VRK1, VSTM2L, VTA1, VTI1A, VTI1B, VWA8, WAC, WARS2, WASHC1, WASHC2C, WASHC4, WDHD1, WDPCP, WDR11, WDR26, WDR27, WDR3, WDR31, WDR36, WDR37, WDR45B, WDR48, WDR55, WDR74, WDR82, WDR93, WRN, WSB1, WTIP, WWC2, WWP1, XPC, XRN1, YAE1, YEATS2, YES1, YIPF3, YIPF6, YME1L1, YWHAB, YWHAZ, YY1AP1, ZBED11, ZBED3, ZBED5, ZBED8, ZBED8L, ZBTB1, ZBTB14, ZBTB21, ZBTB24, ZBTB25, ZBTB34, ZBTB4, ZBTB40, ZBTB41, ZBTB44, ZBTB45, ZBTB6, ZC3H12C, ZC3H15, ZC3H6, ZCCHC4, ZDHHC12, ZDHHC5, ZDHHC6, ZFAND1, ZFAND5, ZFAND6, ZFAT, ZFP1, ZFP91, ZFPL1, ZFYVE16, ZKSCAN2, ZKSCAN4, ZKSCAN7, ZMIZ1, ZMYND12, ZNF107, ZNF112, ZNF124, ZNF165, ZNF174, ZNF18, ZNF181, ZNF184, ZNF185, ZNF197, ZNF2, ZNF212, ZNF234, ZNF248, ZNF25, ZNF273, ZNF302, ZNF32, ZNF322, ZNF324B, ZNF341, ZNF343, ZNF35, ZNF398, ZNF425, ZNF44, ZNF451, ZNF460, ZNF486, ZNF488, ZNF493, ZNF497, ZNF501, ZNF518A, ZNF529, ZNF548, ZNF568, ZNF569, ZNF57, ZNF570, ZNF596, ZNF606, ZNF614, ZNF621, ZNF629, ZNF638, ZNF649, ZNF652, ZNF669, ZNF672, ZNF697, ZNF701, ZNF706, ZNF717, ZNF76, ZNF778, ZNF780B, ZNF783, ZNF813, ZNF829, ZNF830, ZNF84, ZNF846, ZNF860, ZNFX1, ZNG1A, ZNG1B, ZNG1E, ZNG1F, ZNHIT6, ZNRF2, ZSCAN16, ZSCAN25, ZSCAN32, ZSWIM6, ZSWIM7, ZWILCH, ZYG11B, ZZEF1, ZZZ3
Column: mmc4.xlsx-MACS2_gene_promoters_MDA-RefSeq_Gene

Paper: PMC12493206
